Gene lists read by software from the paper's tables and supplementary files (Rummagene). Names were converted to human gene symbols, whatever the organism studied; row order is not kept.

Genes (12): TNFRSF1B, CXCL8, KDR, CCL2, TNFRSF1A, HDAC8, CXCL1, CCR2, HDAC2, CXCR2, VEGFA, HDAC5
Column: copd-2-205.nxml--Product
Caption: Boer 2002. Gene expression of cytokines and chemokines is regulated by transcription factors including AP-**1**  Molecules involved in inflammation in COPDTNFαTNFR1TNFR2CCL2CCR2CXCL1CXCL8CXCR2TGFβ1proteingene polymorphismTGFβR1TGFβR2VEGFVEGFR2higher (COPD)4HNENF-κBHDAC2HDAC5HDAC8

Paper: PMC2695202
